Paper: PMC9995717
Gene lists read by software from the paper's tables and supplementary files (Rummagene). Names were converted to human gene symbols, whatever the organism studied; row order is not kept.

Column: fgene-14-1148470.nxml--Gene_symbol
Caption: screening of the 14 candidate biomarker genes, and nine biomarker genes were finally obtained (**Table 2**)  Multivariate Cox analysis results of training datasetANGPTL4IDO1NOX1CXCL3LTB4RIL1RL2CD72NOS2NUDT6
Genes (9): ANGPTL4, CD72, CXCL3, IDO1, IL36R, LTB4R, NOS2, NOX1, NUDT6
